Source: Rummagene, which extracts columns of genes from supplementary tables. Genes are given as human symbols even where the study used another organism, and not in the table's order.

Genes (11): FGF14 LRRC4C MDGA2 LSAMP LRP1B OPCML NLGN1 LRRTM4 PCDH15 CSMD1 NRXN1
Column: SupplementaryFile1.docx-0-Gene

Paper: PMC12054250
